Gene lists read by software from the paper's tables and supplementary files (Rummagene). Names were converted to human gene symbols, whatever the organism studied; row order is not kept.

Genes (359): FIG4 ABHD17C KTN1 MOBP TMEM259 TRNAU1AP RCC1 SSTR2 DDHD2 YTHDF3 PLA2G3 PTK7 TRIM2 DHRS12 NF1 BLOC1S4 FAM221A ZNF585B NTN4 EXOC4 RARG STEAP1B PTP4A2 PTGER2 GOLGA8B CSRP1 ANXA9 PTH TMC1 CMTM5 RIOK3 AQP4 PHACTR4 RNASEH2C COX7A2 SEMA4C DOK6 ABRACL CTPS1 COX16 PCYOX1 C1orf159 DAPK3 DUSP26 TTLL6 KCTD6 EVI2B WDR88 NOTCH4 TCF7L2 CHMP2A VSX2 OR4C12 FANCL MINDY1 NIFK SLC25A48 BEST3 NOL4 PALM3 ADIPOQ FLACC1 MOSMO OR4D1 PPWD1 ASAP3 ZNF705A CCAR2 SLFN12L SYCE3 RAPGEFL1 NPS NTSR2 METTL27 PLPP5 OPALIN KCNS3 CYYR1 LMCD1 MSMP OR5K2 FAM178B MZF1 ISOC1 CPA6 ABCA8 RXFP2 KSR2 BTBD6 DLEU7 TNNI3 USP49 PPFIA2 ALX1 STX8 ART1 CSF2 HTR1D SORBS3 ABR SLC22A25 MCTP1 NSD3 ALOXE3 CPEB3 FAM107B PTTG1 GPR4 DDX19A MKX ZNF689 FCF1 KLHL9 EVI2A TRIO GABRB2 NUP93 CHI3L1 CRIPT FAAP20 KPNA3 NEK3 ONECUT3 INPP4B SERPINB5 IFNGR2 PDE4D OPTN THYN1 C1orf35 TRMT10A PMP22 VPS41 RABIF PLXNA4 IRS1 OR2M2 SLC6A2 CACNG4 APH1B NEURL1 CBARP HSPA2 PALS1 REXO1 DNPH1 CERS3 ACAD8 NECAB1 MED29 ZNF33B ZNF276 CNDP2 PLCD3 BTNL3 TET3 URM1 IDH3A ZNF175 SS18L1 COPE MTF1 SLC12A5 CLDN4 B4GALT4 SRF AGT C8orf58 PVR TBKBP1 PTBP1 LAMA4 CMPK2 TTC5 PLEKHA6 SLC13A1 OR7D4 AADACL3 AARD ATP7B MAK GOLGB1 RLBP1 CLDN22 ASIC2 OR7D2 CFAP107 PDCL3 DACH1 ADH7 ARF1 PRR4 RAPGEF2 WDFY2 FDX2 CYP2E1 GPR139 GPR83 FGFR1 FAM169A NEK5 SNTB1 TUBE1 APOA1 GGCT FCRL3 ACAA1 SQSTM1 DNTT MYOCD OOSP2 TIAL1 PSMD6 OR14I1 LRFN5 LSAMP TRIM23 CDH8 ZNF208 DNAH8 SETD4 EPHA1 RPL22 ZNF556 SGTB SYVN1 TNFRSF8 YBEY PAK4 SYT7 RPS6KA5 MKRN1 ADAMTS20 KCNA6 CCDC33 NPM2 SLC37A2 EXTL2 TIMCC XCL1 PANX1 COL12A1 FOXL2 LINGO2 MC2R HSPA12A RHOT2 EMB CDC50A PGP PLPPR2 IL17RA NDE1 RNASET2 OTOL1 DTX3 RAD51AP2 TNIP2 LRRN1 RGL3 RFLNA TP53INP2 FANCC MT3 LAMC1 STT3A HOMER2 DEFA3 FAM131C CHST8 ELMOD1 ACKR2 CSF2RB ALDH1A1 CUL9 ATG7 AK9 WDR6 CHML IL6 RNF145 CLDN10 GPR179 EPAS1 CACHD1 WDR41 LETM2 FAU APOC1 FBLN5 EAF2 RNF112 LRTM3 NLRP6 GPR20 ADORA3 NPNT MED30 BAK1 GLIPR2 JARID2 RAB40B CRYZL1 IL1R1 HTR2A SLIT1 RPUSD1 TMCO2 CD8B ONECUT2 DGCR2 DNAJC12 RAI1 CYP11B2 SLC6A19 CCN6 RAB42 FOXI2 MAGI1 OR2C3 LRRC14B FRS3 AGAP2 MTERF4 MCUB PRAMEF1 OS9 MYD88 COL10A1 EEF1G TEX2 APOE ATXN7L3B WDR75 EXOSC1 PIGG DUSP1 BAG4 IGSF6 IFNA5 TRAPPC13 OR7A5 BTAF1 CYP3A43 MST1 AVPR1B ELF5 SH3GL3 ACOXL ZP2 ALG11 IL36R ZNF497 PPP3CA NUP98 VWA3A PROP1 ZNF160 SUMO1
Column: NIHMS1784902-supplement-Supplementary_Tables.xlsx-S10_Top10_genes_phase1-Unnamed_2
Caption: coordinated two-phased analysis using data from 40 longitudinal cohorts (Extended Data Fig 1 and **Supplementary Table 1**)  Supplementary Table 1. Cohort characteristics.Supplementary Table 2. Description of imaging per study cohort.Supplementary Table 3. Description of genetics per study cohort.Supplementary Table 4. Summary of genome-wide significant SNPs and top-10 loci for main effect of genetic variants on brain morphology rates of change in phase 1 + results for same SNPs in replication cohorts and phase 2.Supplementary Table 5. Summary of genome-wide significant SNPs and top-10 loci for main effect of genetic variants on brain morphology rates of change in phase 2.Supplementary Table 6. Summary of genome-wide significant SNPs and top-10 loci for linear age effects of genetic variants on brain morphology rates of change in phase 1 + results for same SNPs in phase 2.Supplementary Table 7. Summary of genome-wide significant SNPs and top-10 loci for linear age effects of genetic variants on brain morphology rates of change in phase 2.Supplementary Table 8. Summary of genome-wide significant SNPs and top-10 loci for quadratic age effects of genetic variants on brain morphology rates of change in phase 1 + results for same SNPs in phase 2.Supplementary Table 9. Summary of genome-wide significant SNPs and top-10 loci for quadratic age effects of genetic variants on brain morphology rates of change in phase 2.Supplementary Table 10. Summary of genome-wide significant genes and top-10 genes for brain morphology rates of change in phase 1 + results for same genes in replication cohorts and phase 2.Supplementary Table 11. Summary of genome-wide significant genes, top-10 genes for brain morphology rates of change in phase 2 sample, and look-up results for top 10 genes in cross-sectional data.Supplementary Table 12. Biological functions for top SNPs and genes.Supplementary Table 13. Summary of genome-wide significant effects and top-10 gene-sets for brain morphology rates of change in phase 1 + results for same gene sets in phase 2.Supplementary Table 14. Summary of genome-wide significant effects and top-10 gene-sets for brain morphology rates of change in phase 2.Supplementary Table 15. SNP-based heritabilities as estimated using LDSC.Supplementary Table 16. P-values and intervals for genetic overlap with cross-sectional volumes, ICV and other traits, underlying Figure 4.Supplementary Table 17. Phenome-wide association results for genome-wide significant loci and genes.Supplementary Table 18. Loci for age-(in)dependent effect on longitudinal brain changes in subgroups.Supplementary Table 19. Genes for age-(in)dependent effect on longitudinal brain changes in subgroups

Genes (369): RCC1 GTF2A2 ADAD2 LRFN5 DNAAF1 SBF2 CYP11B2 M6PR DACH1 SLC22A2 DLK2 ADIPOQ C1orf159 TRMT10C IPO9 BPIFA3 RGS7 SNX15 IGSF6 EVI2A NSG2 FNDC4 CD164 MT1B S100P MAP3K6 ZNF28 CCR4 CRYZL1 C10orf67 FLACC1 NOL12 SPTB SLC25A10 DAP G0S2 ST3GAL2 CCDC33 OR7D4 PVR ATP5MC2 GHRL CLDN10 KDR OR56B4 ZNF677 FAM107B FOXL2 LUC7L PTBP1 THYN1 RAPGEF1 OS9 LTBP1 TOMM40 RPS6KA5 ADCK1 LPCAT2 NAV1 CAPSL GPR139 VSX2 RAB38 BLOC1S1 MUC7 MKX WDR75 PPM1G CCDC93 UBE2T BORCS8 FBXL13 ACAD8 XXYLT1 COL12A1 NTN4 ATP7B CDC50A PIAS2 WDR41 TIAL1 C8orf58 SLC6A9 GPR83 CANX CD37 DUSP16 BAK1 CGB7 FAM178B FIG4 RELCH LRG1 WDR37 CHST8 CHMP2A RAB11FIP2 RAB42 FICD LCE1F DGKI ZNF33B SLC25A1 RLBP1 PGAP3 FNDC3B HINT1 IL6 MTF1 MED29 ADH7 ARC OR7D2 HSPA12A DEAF1 ACKR2 NMD3 IDH3A DHX57 DEFA3 JARID2 TMCO2 TEAD2 NEK5 JMY TMEM184B RARG TAOK3 EHF MAGI1 LPL FBLN5 RPS3A ZNF689 ABHD17C MISP USP49 PRR4 YTHDF3 WBP4 AK1 NTF4 SYVN1 TTLL6 PDLIM2 ANXA9 NPS RIBC2 PRIMA1 AARS1 EPB41L1 NOD2 ABCC9 SRSF7 RAPGEF2 ZNF497 SOX5 FASTKD5 PPP1R1C HSPA2 DLST ABCA8 SEMA4C CFAP99 SYNJ2BP-COX16 ELF5 DLG1 GTF3C2 CD8B CHI3L1 STK17B EPHA1 CUL9 TRA2A KCTD6 LUM DNPH1 NEK3 DDX19A BNIP2 LRRC17 PLCD3 KCTD21 FAM169A SRBD1 RXFP2 IFT172 ADA RFLNA LRTM3 SGCD ENTPD4 IFNA21 HBQ1 DKKL1 CDH8 CHORDC1 ANGPT1 GTPBP4 PPFIA2 NTRK2 C1QA CHID1 BTAF1 TIMCC CLTCL1 MED18 RNF175 TIA1 RRP36 ADCYAP1 LINGO2 GIMAP5 DLEU7 EVI2B CXADR DDHD2 PDE4D DCDC1 EXTL2 TAF3 GFRA2 PEX5L RBM11 NOTCH4 SMC1B POLR2D NTAQ1 PRMT2 MKRN1 LAD1 ONECUT3 PCYOX1 TF FGFR1 C1QTNF2 KRTCAP3 MZF1 AADACL3 KSR2 COX16 GPR20 NLRP6 NF1 TRDN HSD17B1 PDSS2 LSAMP TCF7L2 GSTM3 SOHLH2 INA DNAL4 SORCS2 TRIM2 CFAP77 MANEAL SYCE3 MLANA INPP4B LHX2 UNC50 RELB LRRC14B CNDP2 PUM1 PSAPL1 COX7A2 BORCS8-MEF2B CTNNBIP1 MDGA2 FAM181B AGER COL15A1 OR7A5 CFAP107 LAMC1 ARL16 NXNL1 IKBKE ELMOD1 MUC16 MEF2B AVP H4C1 ZNF701 TARS1 SFR1 APOBEC3A OPALIN BAG3 ZNF585B SNX17 CCDC137 GOLGB1 RNF112 TET3 SULT1C3 AQP4 ZNF527 UBOX5 ADAMTSL3 FCRL3 YPEL2 ZNF705A CXXC5 CCBE1 FAM131C TMC1 CCAR2 AGT ART1 BRD10 HOMER2 KLHL9 ELF3 RGL3 COL28A1 DYNLT2 TTF2 ARMH2 MIS18BP1 KCTD16 CMPK2 DNTT APOE MST1 SLC25A48 CALB1 PHYHIP ISOC1 EPAS1 BTNL3 ODF1 KCNG2 SKAP2 MYG1 C20orf141 YLPM1 DAPL1 PSRC1 ADAMTS20 UNC5B MC2R MINDY1 CSF2 XPO7 SLC26A6 SMIM15 HTR2A CPA6 SRF APH1B TRNAU1AP CCDC169-SOHLH2 FAU EIF2B4 PTTG1 IFNA5 IL17RA KRTAP12-1 RNF41 DDX19B LIMK1 C1QTNF7 AK9 PTK7 TRIO RNF39
Column: NIHMS1784902-supplement-Supplementary_Tables.xlsx-S11_Top10_genes_phase2_lookup-Unnamed_2

Genes (12): FAU DACH1 APOE CDC50A NECTIN2 DSCAM CDH8 TRHDE SORCS2 TMC1 CAB39L GPR139
Column: NIHMS1784902-supplement-Supplementary_Tables.xlsx-S12_Biological_functions-Unnamed_2

Paper: PMC10040206
